Paper: PMC7059149
Gene lists read by software from the paper's tables and supplementary files (Rummagene). Names were converted to human gene symbols, whatever the organism studied; row order is not kept.

Column: ACEL-19-e13109.nxml--Gene_Name
Caption: Since the **1**  Thirteen among 37 genes on human AD genetic risk loci are functionally involved in the cell cycle and/or mitosisABCA7ABI3ACEADAM10ADAMTS4ALPK2APH1BBIN1BZRAP1‐AS1CASS4CD33CD2APCELF1CLNKCLUCNTNAP2CR1DSG2ECHDC3EPHA1FERMT2HESX1HLA‐DRB5, HLA‐DRB1INPP5DKAT8MEF2CMS4A6A MS4A4ENME8NYAP1PTK2B/PYK2SCIMPSLC24A4SORL1SPI1/PU.1SUZ12P1TREM2ZCWPW1
Genes (20): ACE, ADAMTS4, NME8, SLC24A4, ADAM10, ALPK2, SORL1, FERMT2, CD33, CASS4, CNTNAP2, ZCWPW1, ECHDC3, HESX1, SCIMP, ABCA7, CR1, APH1B, NYAP1, CLNK
